Paper: PMC4457664
Source: Rummagene, which extracts columns of genes from supplementary tables. Genes are given as human symbols even where the study used another organism, and not in the table's order.

Column: v1.xml-Table_1-Symbol
Genes (11): BPI BRCA1 CCDC30 CD8B CRNN HYLS1 IL7R MRPL49 POLR1G TEX101 ZFAND4
